Paper: PMC9343793
Gene lists read by software from the paper's tables and supplementary files (Rummagene). Names were converted to human gene symbols, whatever the organism studied; row order is not kept.

Column: Table1.docx-3-Gene_Symbol
Caption: Click here for additional data file
Genes (30): PKIG CHD6 SSNA1 MRPS12 MIMS1 MRPS33 OSTC DSG1 CDC42EP3 KRT86 NDUFAF1 ITM2B PRSS3 GTF2H1 GLRX5 PCBD1 C7 TRMT11 MOCS3 UBQLN1 GSTT2 ARK2N PPP1R8 METTL13 MAN2B2 SUFU TPCN1 HEATR5B ECM1 LMNA

Column: Table1.docx-4-Gene_Symbol
Caption: Click here for additional data file
Genes (9): MCM7 PBK CCN2 MCM4 MAFF JUNB CDK1 HMGB3 BTF3

Column: Table1.docx-5-Gene_Symbol
Caption: Click here for additional data file
Genes (34): KRT2 KRT5 LCT KRT1 APOM VIM PDLIM3 KRT7 UNKL DEGS1 KRT6A RECK CXCL1 TTLL5 MCTP1 DCD KRT16 DSP BST1 KRT14 LAMC3 ATP8A2 ICAM1 EVC AOC3 SOD2 PCDHB13 OLFML3 OR5AC2 ZNF618 MSL1 MPND ZBTB10 KRT10

Column: fphar-13-881286.nxml--Gene_Symbol
Caption: as downstream candidates of CMCs signaling in response to cyclic mechanical stretch. Those DEPs (**Table 1**)  Downstream candidates of CMCs in HTM adapting to mechanical stretchingDSG1TPCN1GSTT2CHD6JUNBCCN2BTF3MAFFCXCL1ZNF618SOD2VIMDCDZBTB10ATP8A2COL8A1HACE1PLIN1PRKAB1
Genes (19): JUNB MAFF HACE1 CCN2 SOD2 ZBTB10 VIM BTF3 TPCN1 CHD6 ZNF618 PRKAB1 PLIN1 ATP8A2 GSTT2 DSG1 DCD CXCL1 COL8A1
